Paper: PMC4232677
Source: Rummagene, which extracts columns of genes from supplementary tables. Genes are given as human symbols even where the study used another organism, and not in the table's order.

Column: 12944_2014_Article_1146.nxml--Unnamed_0
Caption: 2 − ΔΔCt method. The primers used in this study are listed in Table **9**  Sequences of the primers used for real-time PCRACAT2CD36CYP7A1FASFXRHMG-CoARIBABPLDLRMTPNPC1L1PPARαSREBP-1c
Genes (7): NPC1L1, NR1H4, CD36, ACAT2, FAS, CYP7A1, LDLR
